Gene lists read by software from the paper's tables and supplementary files (Rummagene). Names were converted to human gene symbols, whatever the organism studied; row order is not kept.

Genes (253): TFF3, IGFBP7, CCL15, PDCD1LG2, MMP7, THBS2, IL18BP, GH1, ACE2, HSPB1, TNFRSF11B, TREML2, NOTCH3, IL20, XCL1, STK4, RETN, S100A12, SELE, SOD2, MMP12, TGM2, DKK1, SLAMF1, IL33R, SULT1A1, ADA, IL2RB, REN, EPCAM, STAMBP, IL17RA, F2R, ADAMTS13, CCL24, TNFRSF10C, OSM, TNFRSF10A, IGFBP1, RARRES2, PGLYRP1, SRC, KITLG, IL17A, FLT3LG, KLK6, IL20RA, CX3CL1, TEK, IL10, LDLR, PDGFB, BMP6, TNFSF10, THPO, IFNG, DECR1, CSTB, CD163, TFPI, TNFRSF1B, ACP5, OSCAR, DNER, IL17D, TNFRSF13B, VEGFD, FABP6, CCL11, IL24, LIF, FGF21, PLAU, CXCL10, ITGB1BP2, F11R, TNFRSF1A, FGF23, CTRC, SIRPA, IL4R, TNF, FCGR2B, CXCL5, AXIN1, AGRP, PTX3, CHI3L1, DLK1, VEGFA, IL10RB, SORT1, CASP3, HAVCR1, PRTN3, GDF15, CCL25, VSIG2, IL18R1, LGALS3, ANGPT1, MERTK, CXCL8, MMP3, PECAM1, CASP8, ICAM2, LTBR, ARTN, PGF, IL5, IL10RA, NPPB, IL12B, CD40LG, THBD, CD244, DCN, CXCL1, MPO, CPA1, EPHB4, HSPG2, TNFRSF9, EIF4EBP1, ITGB2, HAO1, BLMH, CA5A, LTA, IL6, OLR1, IL6R, CTSD, PLAUR, ANPEP, CCL22, IL1RN, CXCL11, CCL7, APP, SPP1, CCL23, PLAT, IL1R2, GLO1, CXCL6, F3, IL4, FAS, GDF2, CCL8, SERPINA12, TNFRSF11A, COL1A1, CCL16, EGFR, CDH5, CCL13, SERPINE1, TNFSF14, GRN, IL15RA, CTSZ, MMP10, CNTN1, MEPE, PCSK9, ALCAM, FST, MB, NTF3, TSLP, PRSS27, CCL20, LIFR, CEACAM8, IL13, IDUA, IL2, TNFRSF14, MMP1, CTSL, IL7, FGF19, MMP2, AXL, LEP, PON3, HBEGF, MMP9, SCGB3A2, HMOX1, CCL28, IL18, IL2RA, LGALS9, FABP2, AGER, SIRT2, TGFA, TIMP4, IKBKG, CSF1, IL16, CD84, SELPLG, AZU1, SELP, MARCO, TNFRSF10B, NRTN, CCL4, CD40, PRSS8, TGFB1, TFRC, IGFBP2, CCL17, LGALS4, IL17C, CD5, VWF, SLAMF7, CD274, HGF, FABP4, CST5, TNFSF12, TNFSF11, PIGR, CDCP1, BOC, ADM, CPB1, AMBP, PDGFA, SFTPD, CXCL9, PI3, CHIT1, IL1R1, CD93, SPON2, CCL3, CXCL16, IL36R, PARP1, PAPPA, TNFSF13B, PRELP, CCL2, LPL
Column: 41598_2017_9207_MOESM5_ESM.xlsx-CorrelationDiseaseScores_csv-Gene_Name; 41598_2017_9207_MOESM4_ESM.xlsx-ResultsBaselineAdults_RaceAdjGe-Gene_Name; 41598_2017_9207_MOESM3_ESM.xls-Table_S3-Gene_Name; 41598_2017_9207_MOESM2_ESM.xls-Table_S2-Gene_Name
Caption: as expected. A complete list of correlation coefficients can be found in Supplementary Table **S4**  Supplementary Table S4

Genes (198): PRSS27, HSPG2, NRTN, HAO1, XCL1, IGFBP7, CCL28, ICAM2, KLK6, IL10RA, STK4, IL4, THBS2, CXCL6, CD5, IL13, IL1R2, TGM2, TF, PRTN3, TNFRSF9, DLK1, CTSL, SRC, PCSK9, CXCL10, SPON1, ITGB1BP2, MMP7, TNFRSF10B, AXL, DNER, THPO, MPO, SORT1, TNFRSF13B, CCL24, IL17A, CCL16, DECR1, DCN, CD40, MARCO, ANPEP, STAMBP, CCL13, CD163, CPA1, GDF15, IL17C, ADAMTS13, CCL3, SPP1, IL17RA, REN, FABP4, MEPE, FGF19, CCL22, CEACAM8, TNFSF11, CCL25, CCL11, TNFSF10, IL1RN, VEGFD, PECAM1, CCL23, CD244, TNFRSF10A, HGF, OSM, TNFRSF14, CCL15, MB, MMP12, IFNG, CSF1, SCGB3A2, SPON2, LEP, IL10, AGRP, TSLP, CDCP1, RETN, IDUA, CCL8, SULT1A1, CD40LG, CXCL11, TNFSF12, PRELP, IL20RA, CD84, CNTN1, ITGB2, PGLYRP1, PON3, CCL2, MERTK, PAPPA, CD93, IL18, EGFR, CSTB, SLAMF1, CHI3L1, KITLG, EPHB4, SERPINA12, ACE2, SFTPD, LTBR, TNFSF13B, IL6, TNFRSF10C, ALCAM, IL5, IL7, CXCL5, IL36R, TREML2, COL1A1, IL2RB, CCL20, LIF, CXCL1, IL2, ANGPT1, CTSD, IL12B, TNFSF14, FABP2, CCL17, LTA, CDH5, SELPLG, PLAUR, ADM, LIFR, CCL7, IL17D, AZU1, CST5, MMP9, IL1R1, SELP, IL27, IL4R, ARTN, IL6R, GLO1, GRN, MMP10, TEK, TNFRSF1A, IKBKG, CTSZ, MMP3, RARRES2, IL10RB, PRSS8, CXCL16, TNFRSF11B, VSIG2, ADA, PDCD1LG2, SIRT2, TGFA, HMOX1, TRRAP, FAS, LPL, PARP1, CHIT1, TNFRSF11A, CA5A, SLAMF7, PTX3, CD274, TFF3, IL16, AMBP, NTF3, MMP2, SOD2, IGFBP1, TNF, TNFRSF1B, CD6, TIMP4, NPPB, TFPI, CPB1, CTRC, AXIN1, CASP3
Column: 41598_2017_9207_MOESM5_ESM.xlsx-CorrelationDiseaseScores_csv-Protein_Name
Caption: as expected. A complete list of correlation coefficients can be found in Supplementary Table **S4**  Supplementary Table S4

Genes (200): CSTB, MARCO, IL6, DLK1, IL4, TNFRSF10C, STAMBP, IL10RB, TGFA, CSF1, RARRES2, TNFRSF1A, IL36R, THBS2, CD84, DNER, CCL22, CCL13, PDCD1LG2, LIFR, CASP3, IL4R, CTSZ, IL6R, CXCL11, SLAMF1, DECR1, HMOX1, TFF3, ALCAM, CDCP1, ANPEP, PARP1, ITGB2, HSPG2, CDH5, STK4, PON3, AMBP, IL20RA, SELP, MMP10, TNFRSF14, MEPE, TNFSF13B, ADA, AXL, TNFRSF10B, PECAM1, IL10RA, SPON2, IL17C, FABP2, IL2, CNTN1, CCL7, TNFRSF11B, COL1A1, AGRP, IL16, CXCL6, IL27, SCGB3A2, NTF3, CCL2, IGFBP1, TNFRSF9, LIF, CCL3, PRTN3, THPO, EGFR, TNFRSF1B, CPB1, IDUA, CEACAM8, MPO, SULT1A1, TNFRSF10A, PCSK9, SELE, ITGB1BP2, CD40, GDF15, TNFRSF11A, IGFBP7, TIMP4, CCL11, IL18, MMP12, CHI3L1, TGM2, SORT1, CHIT1, CCL15, IL1RN, FABP4, CCL28, IL5, OSM, IFNG, CCL8, MB, AXIN1, CXCL1, MMP9, GLO1, CD244, SIRT2, MMP7, SOD2, IL12B, CTRC, CD6, CXCL10, SERPINA12, TNFSF12, PGLYRP1, CD40LG, ACE2, IL1R2, PRSS27, PAPPA, ICAM2, SRC, IL17D, MMP2, CST5, ANGPT1, FAS, HAO1, SLAMF7, IL2RB, CD93, PRELP, ADM, PI3, CXCL5, TF, PLAUR, CD163, LPL, CTSD, XCL1, EPHB4, HGF, CCL24, CPA1, CCL25, SPON1, CD274, CD5, MERTK, NPPB, TRRAP, TREML2, MMP3, IL10, RETN, TNFSF11, IL1R1, TNFRSF13B, TNFSF10, TNF, LTBR, IL13, KLK6, CCL16, LEP, DCN, CXCL16, GRN, ADAMTS13, PTX3, PRSS8, IL17A, CTSL, TFPI, TSLP, TNFSF14, SFTPD, SELPLG, KITLG, CA5A, NRTN, IKBKG, VEGFD, CCL20, CCL23, CCL17, LTA, IL7, TEK, VSIG2, REN, IL17RA, ARTN, FGF19, AZU1, SPP1
Column: 41598_2017_9207_MOESM4_ESM.xlsx-ResultsBaselineAdults_RaceAdjGe-Protein_Name; 41598_2017_9207_MOESM3_ESM.xls-Table_S3-Protein_Name; 41598_2017_9207_MOESM2_ESM.xls-Table_S2-Protein_Name
Caption: factors such as arterial hypertension, diabetes mellitus, and hypercholesterolemia (Supplementary Figure S1, Supplementary Table **S3**)  Supplementary Table S3

Genes (255): SLAMF7, TREML2, IL18BP, CDH5, AGRP, DNER, CCL2, CHIT1, PDCD1LG2, IL36R, TNFRSF11B, LGALS9, KLK6, PRSS8, CD244, HSPB1, CCL15, MMP10, GDF2, STK4, ACP5, TNFRSF1A, CXCL1, TNFRSF11A, IL18, CCL4, MERTK, CCL22, AXIN1, TIMP4, FGF5, IL17D, LPL, F3, VEGFA, SPON2, CCL17, CCL3, TNF, CHI3L1, DLK1, TNFRSF14, IL6, F11R, TNFRSF13B, MARCO, TEK, TFF3, PIGR, IL10, LTBR, LIFR, FGF19, VWF, PRSS27, AMBP, DKK1, NPPB, ADAMTS13, TNFRSF9, FABP6, CD6, F2R, OLR1, SPP1, NRTN, GH1, ADA, IL10RA, IL12B, PARP1, IL13, IL17C, IL20RA, NTF3, PTX3, CA5A, TFRC, BOC, MMP2, CCL13, CD163, TGM2, ALCAM, HAVCR1, ANGPT1, CCL23, PAPPA, MMP12, LGALS4, CST5, PON3, PRTN3, CCL16, CTSL, REN, PCSK9, STAMBP, SERPINA12, CDCP1, MMP1, IGFBP2, SIRPA, TNFSF12, CTSZ, THBS2, BLMH, TNFRSF10B, IL18R1, IL24, ARTN, MPO, PDGFB, PRELP, IL17A, FGF23, VSIG2, TNFRSF1B, SLAMF1, PGF, THBD, CD93, HMOX1, TNFSF11, IFNG, HBEGF, APP, CTRC, TNFRSF10C, XCL1, ITGB1BP2, BMP6, CASP3, IDUA, LDLR, IL2RA, IL33R, IL2, MMP3, LGALS3, IL2RB, TSLP, HAO1, FABP4, GDF15, IL15RA, CD40LG, SERPINE1, ANPEP, SELE, SRC, CPB1, TNFSF13B, LIF, OSCAR, MMP7, CXCL16, EPHB4, DCN, CXCL6, ADM, IL7, CSF1, IL6R, FCGR2B, CCL8, CSTB, VEGFD, HSPG2, CD40, IL1R2, CPA1, THPO, SULT1A1, IL4R, IL1R1, SELP, AXL, CTSD, CCL7, PI3, PLAUR, MB, PGLYRP1, TFPI, PLAT, CCL20, SORT1, CXCL9, IL10RB, IL5, COL1A1, CD84, CCL24, PLAU, TNFRSF10A, OSM, FST, IL1RN, FAS, LEP, CXCL8, CASP8, SOD2, AGER, ICAM2, KITLG, CCL28, HGF, RETN, SCGB3A2, FLT3LG, TNFSF10, CNTN1, CCL25, CEACAM8, TNFSF14, IL4, EPCAM, FGF21, IGFBP1, RARRES2, CD5, SIRT2, GLO1, PECAM1, DECR1, LTA, CD274, PDGFA, TGFB1, ACE2, CX3CL1, EGFR, IL17RA, FABP2, SFTPD, CXCL10, GRN, S100A12, AZU1, CXCL5, ITGB2, MMP9, IL16, MEPE, NOTCH3, IL20, EIF4EBP1, IKBKG, TGFA, CXCL11, IGFBP7, CCL11, SELPLG
Column: 41598_2017_9207_MOESM4_ESM.xlsx-ResultsBaselineAdults_RaceAdjGe-GeneName; 41598_2017_9207_MOESM3_ESM.xls-Table_S3-GeneName; 41598_2017_9207_MOESM2_ESM.xls-Table_S2-GeneName
Caption: factors such as arterial hypertension, diabetes mellitus, and hypercholesterolemia (Supplementary Figure S1, Supplementary Table **S3**)  Supplementary Table S3

Genes (10): MMP12, CCL22, CXCL9, IL17A, CXCL1, CCL20, CCL17, S100A12, IL4, IL13
Column: 41598_2017_9207_MOESM1_ESM.docx-0-Gene_symbol
Caption: psoriasis (n = 53), and only a minority were downregulated (Fig. 1a, Supplementary Table **S1**)  Supplementary Material

Paper: PMC5562859
